Paper: PMC8897765
Source: Rummagene, which extracts columns of genes from supplementary tables. Genes are given as human symbols even where the study used another organism, and not in the table's order.

Column: 12985_2022_1761_MOESM2_ESM.xlsx-GSWW-gene_name
Caption: 441 and 1509 differently expressed mRNAs (DE mRNAs) were identified between the GSWW and VR**2**  Additional file 2: Table S1 Lists differently expressed mRNAs upon GSWW and VR2332 infection compared to Mock infection
Genes (297): ACAA2, ADAM8, ADAR, ADORA3, AKAP7, AMOT, ANKFY1, AP1S3, AQP3, ARRDC3, ASAP3, ASXL1, ATP10A, ATXN1, AXL, BAG3, BATF2, BCL2, BCL2L14, BLTP3A, C1QB, C2, C3AR1, CAMK2D, CASP1, CASP14, CBARP, CBLB, CCL19, CCL2, CCL3L1, CCL4, CCL8, CCR5, CCRL2, CD101, CD274, CDHR4, CDK18, CGAS, CIC, CLEC16A, CMBL, CMPK2, CNP, CPNE9, CREB3L2, CREBBP, CRY2, CSF1, CTDSPL, CXCL10, CYP27B1, DAXX, DCAF13, DDX60, DENND6A, DHX58, DIRAS3, DNAJC27, DNAL1, DTX3L, DUSP1, DUSP10, DUSP4, DUSP5, DYNC1H1, EDN1, EDNRB, EGR1, EHD4, ELMO2, ENTPD7, ERAP2, EVL, F5, FAM161A, FAM162A, FAM180B, FAM76A, FBXO39, FBXO40, FBXW4, FCGR1A, FGF21, FJX1, FOS, FPGS, FUNDC1, FUS, GAREM2, GBP1, GBP4, GBP6, GDPD1, GEMIN7, GHDC, GIMAP2, GPR65, GSG1L, HERC5, HERC6, HES1, HES4, HSD17B8, HSH2D, HUS1, IDO1, IFI44, IFI44L, IFIT1, IFIT2, IFIT3, IFIT5, IFITM1, IFNB1, IFT74, IFTAP, IGF2R, IL10, IL1A, IL7R, ILRUN, INHBA, IRF7, IRF9, ISG15, ISG20, JAG1, JUN, JUP, KCNIP1, KCTD13, KIAA0232, KLHL13, LDLR, LENG8, LRP8, LUC7L3, MAGEH1, MAPK1, MED25, MEFV, MOV10, MSS51, MTCL2, MX1, MX2, NAGK, NAV1, NDUFS4, NFKBIZ, NMI, NR4A1, NR4A3, NRP2, NSD3, NT5C3A, OAS1, OAS2, ODF2L, OR52J3, OSM, PARP10, PARP11, PARP14, PARP9, PDCD4, PDE12, PDE8A, PDS5B, PER1, PGM2L1, PHKA1, PIGP, PIM3, PIWIL4, PLAC8, PLEKHA4, PLK2, PLXNA2, PLXNB1, PMAIP1, PML, POGLUT3, PPA1, PRDM10, QPCTL, RAB30, RAB9A, RALGDS, RARG, RBBP9, RBM47, RELB, RFESD, RFX5, RFXAP, RGS20, RHBDF2, RHOB, RHPN2, RIGI, RNF144B, RNF213, ROPN1L, RRP12, RSAD2, RSRP1, SAMD14, SAMD9, SAMHD1, SAMSN1, SAP30, SEMA4A, SERTAD1, SETD1B, SETX, SH3PXD2B, SHISA5, SIDT2, SIGLEC15, SIK3, SIPA1L1, SLAMF7, SLC10A5, SLC22A15, SLC25A28, SLC38A1, SLC71A2, SMIM14, SMPD1, SMS, SOCS1, SORL1, SOX4, SP140, SPTAN1, SRGAP2, SRRM2, ST14, ST3GAL1, STAT1, STAT2, STX11, STXBP1, SUV39H1, TAF5, TAGAP, TAP1, TAP2, TASL, TCF7, TCIRG1, TDRD7, TENT4B, TGM2, THBD, TLR3, TNF, TNFAIP3, TNFAIP6, TNFSF10, TNFSF13, TNFSF13B, TOR3A, TREX1, TRIM14, TRIM21, TRIM25, TRIM26, TRIM5, TRIM6, TRIM66, TUBAL3, UBA7, UBE2L6, UCP2, USP18, USP6NL, VEGFA, XAF1, XPO7, YDJC, ZBED11, ZBP1, ZC3H12C, ZC3HAV1, ZCCHC2, ZFP14, ZNF277, ZNF398, ZNF503, ZNF516, ZNF598, ZNF618, ZNF648

Column: 12985_2022_1761_MOESM2_ESM.xlsx-VR2332-gene_name
Genes (1105): AAMDC, ABCA1, ABCB1, ABCC3, ABCG1, ABCG4, ABHD2, ABHD4, ABI3, ACAA2, ACER2, ACO1, ACOT6, ACP6, ADAM28, ADAMTSL4, ADAR, ADGRG6, ADM, ADNP, ADORA3, AHCYL2, AIDA, AIFM2, AIP, AKAP5, AKAP7, AKR7A2, ALCAM, ALDH1L2, ALDH9A1, AMACR, AMMECR1, AMOT, ANAPC11, ANKFY1, ANKRD16, ANKRD22, ANKRD34B, ANKRD39, ANKRD42, ANP32E, ANPEP, ANTKMT, AP1S3, AP3M2, AP5M1, APBB1IP, APC, APC2, APH1B, APOBR, AQP11, ARF5, ARHGAP21, ARHGAP27, ARHGAP32, ARHGAP35, ARHGEF11, ARID1A, ARID1B, ARL6IP4, ARRDC3, ASAP3, ASB13, ASXL1, ATAD1, ATF5, ATG16L2, ATOSA, ATOX1, ATP10A, ATP13A1, ATP2A2, ATP5F1E, ATP5MC3, ATP5ME, ATP5MJ, ATP6V0C, ATXN7, AXL, AZGP1, B3GNT5, B4GALNT1, B4GALT1, BAD, BAG2, BAG3, BAK1, BATF, BATF2, BATF3, BAZ2A, BBS2, BCL2, BCL2L14, BCL7C, BCL9, BCOR, BGLAP, BID, BIN1, BLOC1S4, BLTP3A, BLZF1, BMPR2, BPNT2, BRCA1, BSCL2, BTG2, C12orf57, C19orf25, C19orf38, C1D, C1QB, C1R, C1orf21, C1orf35, C1orf54, C2, C2CD3, C3AR1, C4BPA, C6orf62, C8orf33, CAMK2D, CAMKK2, CARD6, CARHSP1, CASP1, CASP10, CASP6, CASS4, CASTOR1, CBLB, CBLL1, CBLN3, CBX4, CCDC107, CCDC121, CCDC124, CCDC138, CCDC141, CCDC170, CCDC6, CCDC69, CCDC71L, CCL2, CCL3L1, CCL4, CCL8, CCNJ, CCR5, CCRL2, CD101, CD180, CD24, CD274, CD38, CD47, CD59, CD84, CD86, CD99L2, CDCA7L, CDH11, CDHR4, CDHR5, CDKN2D, CEBPD, CEP152, CEP164, CFD, CGAS, CH25H, CHD1, CHLSN, CHMP2A, CHSY1, CHURC1-FNTB, CIC, CITED2, CKS1B, CLCN2, CLEC14A, CLTB, CMIP, CMPK2, CMTM6, CNIH4, CNOT1, CNOT6, CNP, CNR2, COL4A1, COPS9, CORO1A, COX6C, COX7A2, CPEB2, CPM, CRACD, CREB3L2, CREBBP, CREBZF, CRELD1, CRLF2, CRYZ, CTDSPL, CTPS2, CTSO, CTSV, CTTNBP2NL, CUL7, CWF19L2, CXCL10, CYB561A3, CYP27B1, CYREN, DAXX, DBF4, DCAF13, DCP1B, DDHD1, DDN, DDX3Y, DDX60, DENND1A, DEPDC7, DESI2, DHDH, DHFR, DHX29, DHX58, DIAPH1, DIP2C, DLG1, DMTF1, DNAAF8, DNAJB4, DNAJC13, DND1, DNPH1, DPF3, DPP9, DRAM2, DRAP1, DRC8, DROSHA, DTX3L, DUSP10, DUSP2, DUSP4, DYNC1H1, E2F1, ECE1, EDN1, EDNRB, EEF1B2, EFCAB14, EGR2, EHD4, EIF3I, EIF4B, EIF4E3, EIF4EBP2, ELF1, ELMO1, ELOB, ELOVL7, EMC1, EMC6, EMILIN1, EML3, ENG, ENHO, ENTPD7, EP300, EPAS1, ERAP1, ERAP2, ERP44, ESRP1, ESRRA, ETFB, ETFDH, ETV6, ETV7, EVL, EXOSC4, EXOSC6, EXT1, EXT2, EXTL3, F5, FAAP24, FAIM, FAM111B, FAM162A, FAM174A, FAM174C, FAM217B, FAM222B, FAM76A, FANCE, FAT1, FBXO22, FBXO39, FBXO40, FBXO48, FCGR1A, FCSK, FERMT1, FGB, FGD2, FGF21, FILIP1L, FIS1, FKBP2, FMR1, FN1, FN3K, FOS, FOSL1, FOSL2, FRA10AC1, FREM2, FUNDC1, FUNDC2, FUT1, FYB1, FYCO1, FYTTD1, FZD5, G0S2, GALNT12, GAMT, GAREM2, GATAD2A, GBF1, GBP1, GBP2, GBP4, GBP5, GBP6, GCFC2, GCNT1, GDPD1, GEMIN7, GFOD2, GFPT1, GGA2, GGH, GIMAP2, GIMAP4, GIMAP8, GJA1, GLTP, GLTPD2, GM2A, GMPR, GNG11, GNG2, GPALPP1, GPAM, GPAT4, GPR107, GPR146, GPR160, GPR180, GPRC5A, GPT, GRAMD2B, GRK3, GXYLT2, H1-5, H3C6, H4C1, HAGH, HAGHL, HAVCR2, HECTD2, HELZ, HERC5, HERC6, HES1, HES4, HES6, HEXIM2, HINT2, HIP1R, HIRIP3, HIVEP1, HMBOX1, HNRNPA1, HP, HPS5, HPSE, HS3ST3A1, HS6ST1, HSDL1, HSF4, HSH2D, HTATSF1, HTT, HUS1, HUWE1, HYOU1, HYPK, IDH2, IDO1, IER2, IER3, IFI35, IFI44, IFI44L, IFIT1, IFIT2, IFIT3, IFIT5, IFITM1, IFNB1, IFT25, IFT27, IGF2R, IGSF23, IGSF3, IGSF8, IL10, IL15RA, IL16, IL17D, IL2RG, IL4I1, IL7, IL7R, ILRUN, IMMP2L, IMPA2, INPP1, INSR, INSYN2A, IPO4, IQSEC1, IQSEC2, IRAK2, IRF2, IRF2BPL, IRF5, IRF7, IRF9, ISG15, ISG20, ISOC1, ITGA2, ITGA4, ITGA5, ITGAL, ITGAX, ITSN1, IVNS1ABP, JADE2, JOSD2, JUP, KAT2A, KCNAB1, KCNE3, KCNIP1, KCTD13, KCTD17, KDM6A, KHNYN, KHSRP, KIAA0232, KIAA0513, KIF1B, KIF1C, KLC4, KLHL13, KLHL2, KLHL29, KLHL6, KLRF1, KMO, KMT2A, KPNB1, KRAS, KYNU, LAMTOR2, LAMTOR4, LCOR, LCP2, LDLR, LGALS8, LHFPL2, LIMD2, LIMS2, LIN52, LMAN2L, LMO2, LMO4, LPCAT2, LRCH1, LRP8, LRRC47, LRRD1, LUC7L3, LVRN, LYN, LYRM7, MAFB, MAGED2, MAGEH1, MAMDC2, MAN1A1, MAP1LC3A, MAP7D2, MAPRE2, MARCKS, MASTL, MATK, MAX, MCM2, MCOLN2, MCOLN3, MED12, MED25, MED6, MEF2A, METTL1, METTL21A, MFSD6L, MGAT3, MGMT, MGST3, MIB1, MICOS13, MIF, MIMS2, MINDY1, MISO1, MLH1, MOCS1, MORC3, MOV10, MPEG1, MRC2, MREG, MRI1, MRM1, MRPL1, MRPL14, MRPL2, MRPL28, MRTFA, MSR1, MTCL1, MTCL2, MTHFD2L, MTMR2, MTO1, MX1, MX2, MXD4, MYBBP1A, MYC, MYCBP2, MYO1G, N4BP1, NAA60, NABP1, NACA, NAGK, NAMPT, NANS, NASP, NAT9, NBN, NCKIPSD, NCOA6, NDRG2, NDUFAB1, NDUFB1, NDUFB2, NDUFB3, NDUFB5, NDUFS4, NDUFS6, NEIL1, NEK6, NEMP2, NFAT5, NFATC2IP, NFE2L3, NFIL3, NFKBIL1, NHERF4, NIPBL, NLRX1, NME1, NME2, NMI, NMRAL1, NOM1, NOP53, NPC1, NR2F6, NRP2, NSD3, NT5C3A, NTF4, NTHL1, NUB1, NUDT14, NUDT15, NUP153, NUP160, NUP214, NUP98, NXPE3, OAS1, OAS2, OAT, ODF2L, OLFM1, OSBPL11, OSGEP, OTULINL, P2RY14, PABIR3, PADI2, PAFAH2, PAGR1, PAICS, PALS1, PAM, PAMR1, PANX1, PAPSS2, PAQR4, PAQR8, PARP10, PARP11, PARP14, PARP3, PARP9, PATL1, PBXIP1, PCBP1, PCBP2, PCDHGA11, PDCD1LG2, PDCD6IP, PDE12, PDE7B, PDE8A, PDGFC, PDHB, PDIA3, PEAK1, PECR, PEMT, PEX11G, PFDN2, PGLYRP2, PGM2L1, PGRMC2, PHACTR4, PHB1, PHF11, PHF6, PHKA1, PHKA2, PHLDA3, PHLPP1, PHTF1, PI4KA, PICK1, PIERCE1, PIGP, PIGY, PIK3AP1, PIK3IP1, PIKFYVE, PIM3, PJA1, PKIA, PLA2G2D, PLAC8, PLCD1, PLEKHA4, PLEKHM1, PLPP3, PLTP, PLXNA2, PMAIP1, PML, PMVK, PNN, PNP, POGLUT3, POGZ, POLR2E, PORCN, PPA1, PPAT, PPP1R14A, PPP1R3E, PPP2R2A, PPP3CB, PRCP, PRDM11, PRDX4, PRDX5, PREP, PREX1, PRKAR2A, PRMT9, PRPF8, PRRC2C, PRRG4, PSMA6, PSMB8, PSMB9, PSME1, PSME2, PSPH, PTBP1, PTGR1, PTGS1, PTK2B, PTMA, PTPN18, PXK, QPCTL, QSER1, RAB11FIP5, RAB13, RAB23, RAB24, RAB27A, RAB8A, RAD51D, RALGDS, RALY, RAPH1, RASAL2, RASGRP2, RASSF6, RBBP6, RBFA, RBM47, RETREG1, REX1BD, RFX5, RFX7, RFXANK, RFXAP, RGL1, RGS14, RGS18, RGS2, RGS4, RHBDD1, RHBDF2, RHOA, RHOC, RHPN2, RIC1, RICTOR, RIGI, RILPL2, RIPK2, RIPOR1, RLF, RNASEH2B, RNASEH2C, RNF144B, RNF170, RNF185, RNF213, RNF217, RNF38, ROM1, ROMO1, RPL11, RPL13, RPL17, RPL22, RPL23, RPL29, RPL34, RPL36, RPL37, RPL38, RPL5, RPL8, RPL9, RPRD2, RPS10, RPS12, RPS15, RPS18, RPS20, RPS21, RPS23, RPS25, RPS28, RPS3, RPS3A, RPS9, RRBP1, RRP12, RSAD2, RSRP1, RUBCN, RUSF1, S100A12, S100A4, S100A8, S100A9, SAC3D1, SAMD9, SAMHD1, SASH1, SAT1, SAT2, SC5D, SCAF4, SCARB1, SCARB2, SCFD2, SCN2B, SCRN2, SDC3, SEC22C, SEC24A, SELENBP1, SELENOK, SELENOW, SEMA4A, SEPHS1, SERPINB2, SERPINF2, SERPING1, SESN3, SETD1B, SETD5, SETDB2, SETX, SF1, SFR1, SGO2, SH2B3, SH3GLB1, SH3KBP1, SH3PXD2A, SH3PXD2B, SHFL, SHISA5, SHROOM1, SIDT2, SIGLEC15, SIK3, SIN3A, SIPA1L1, SIRPB1, SIT1, SLAMF6, SLAMF7, SLC16A3, SLC22A15, SLC22A23, SLC25A28, SLC25A38, SLC27A6, SLC30A1, SLC35A3, SLC35F6, SLC36A1, SLC37A4, SLC38A12, SLC44A1, SLC4A8, SLC71A2, SLC9D1, SLX9, SMAD3, SMAD9, SMARCD1, SMPD1, SMPD2, SMS, SMUG1, SNAP47, SNRPN, SNX10, SNX9, SOCS1, SORL1, SOWAHD, SP100, SP140, SPAG7, SPATA24, SPATS2L, SPINK9, SPR, SPSB3, SRGAP1, SRGAP2, SRRM2, ST14, ST3GAL1, ST3GAL2, STAC3, STARD4, STAT1, STAT2, STING1, STOML1, STRIP2, STX10, STX11, STX16, STX17, STX4, STX6, STXBP1, SULF2, SULT1C4, SUOX, SUSD1, SUSD6, SYCP3, SYDE2, SYNJ1, TAB2, TAB3, TAGAP, TANC2, TAP1, TAP2, TAPBP, TASL, TBC1D10C, TBX21, TCEA1, TCEAL2, TCF4, TCF7L2, TCIRG1, TDRD7, TEC, TENT2, TENT4B, TENT5A, TERF2IP, TET2, TET3, TEX9, TFEC, TGFBR2, TGM2, TGOLN2, THAP4, THAP5, THAP8, TIGAR, TIGD6, TIMM13, TIMM8B, TLK2, TLR2, TLR3, TLR7, TLR8, TMA7, TMC1, TMEM102, TMEM107, TMEM131, TMEM140, TMEM141, TMEM160, TMEM205, TMEM208, TMEM223, TMEM243, TMEM273, TMEM38B, TMEM47, TMEM8B, TNFAIP3, TNFAIP6, TNFSF10, TNFSF13, TNFSF13B, TNFSF18, TNFSF4, TNFSF8, TNPO1, TNRC6B, TOMM6, TOMM7, TOP1, TOR3A, TOR4A, TP53I13, TP53I3, TP53INP1, TPI1, TPM1, TPP1, TRAK1, TRAPPC2, TRAPPC2L, TRAPPC5, TREX1, TRIM14, TRIM17, TRIM21, TRIM25, TRIM26, TRIM5, TRIM52, TRIM6, TRPM2, TRRAP, TSC22D1, TSEN15, TSEN34, TSPAN13, TSPYL1, TST, TTC1, TTC3, TTC31, TTPAL, TUBAL3, TUBB4A, TUT7, TYSND1, UBA5, UBA7, UBE2L6, UBE2T, UBXN1, UBXN6, UFSP2, UNK, UPP1, UQCC3, USP18, USP25, USP6NL, VAMP8, VASH1, VCAM1, VPS13D, VPS37C, VPS72, VSIG10, VWA5A, WARS1, WASHC4, WDR26, WDR76, WIPF2, WNT9A, XAF1, XPO6, XPO7, XYLB, YPEL3, ZBED11, ZBED2, ZBP1, ZBTB12, ZBTB22, ZC3HAV1, ZCCHC2, ZCRB1, ZDHHC20, ZFHX3, ZFP36L1, ZFYVE26, ZMIZ1, ZMYND10, ZNF277, ZNF280B, ZNF385A, ZNF395, ZNF428, ZNF449, ZNF454, ZNF511, ZNF512, ZNF598, ZNF618, ZNF621, ZNF710, ZNF791, ZNF800, ZNF839

Column: 12985_2022_1761_MOESM3_ESM.xlsx-GSWW-gene_name
Caption: 441 and 1509 differently expressed mRNAs (DE mRNAs) were identified between the GSWW and VR2**3**  Additional file 3: Table S2 Lists differently expressed lncRNAs upon GSWW and VR2332 infection compared to Mock infection
Genes (7): EIF2AK2, GPX3, IFIH1, PTGS2, RNASEL, SH3BGRL, SIGLEC1

Column: 12985_2022_1761_MOESM3_ESM.xlsx-Sheet2-gene_name
Genes (7): EIF2AK2, IFIH1, IFT54, ITGB8, RNASEL, SIGLEC1, SSH2
